Source: Rummagene, which extracts columns of genes from supplementary tables. Genes are given as human symbols even where the study used another organism, and not in the table's order.

Genes (1971): AAAS AARS1 AARS2 AASDHPPT AASS AATF ABCD3 ABCE1 ABCF1 ABCF2 ABHD10 ABHD14B ABRACL ACAA1 ACAA2 ACAD9 ACADM ACADS ACADVL ACAP2 ACAT1 ACAT2 ACBD3 ACIN1 ACLY ACO1 ACO2 ACOT1 ACOT7 ACP1 ACSL3 ACTA1 ACTA2 ACTB ACTL6A ACTN1 ACTN3 ACTN4 ACTR1A ACTR1B ACTR2 ACTR3 ADAM22 ADAR ADH5 ADISSP ADNP ADSL AFDN AFG3L2 AGPAT1 AHCY AHNAK AIFM1 AIMP1 AIP AK1 AK2 AK3 AK4 AKAP1 AKAP12 AKAP17A AKAP8L AKR1B1 AKR7A2 ALB ALDH16A1 ALDH18A1 ALDH1B1 ALDH1L2 ALDH2 ALDH7A1 ALDH9A1 ALDOA ALYREF ANP32A ANP32B ANP32E ANXA11 ANXA2 ANXA4 ANXA5 ANXA6 ANXA7 AP1G1 AP2B1 AP2M1 AP3B1 AP3M2 APEH APEX1 API5 APMAP APOBEC3C APRT ARCN1 ARF3 ARF4 ARFGAP1 ARHGDIA ARID1A ARIH1 ARL6IP1 ARMCX3 ARPC1A ARPC3 ARPC4-TTLL3 ARPC5L ART3 ART4 ASH2L ASMTL ASNS ASPH ATAD3A ATAD3B ATAD3C ATF3 ATG2B ATIC ATL2 ATMIN ATP1A1 ATP1A3 ATP2A2 ATP2B1 ATP2B4 ATP4A ATP5F1A ATP5F1B ATP5F1C ATP5F1D ATP5IF1 ATP5ME ATP5MF ATP5MG ATP5MJ ATP5MK ATP5PB ATP5PD ATP5PF ATP5PO ATP6V1A ATP6V1E1 ATP6V1G1 ATRX ATXN10 ATXN2L BAG3 BANF1 BASP1 BAZ1A BAZ1B BCAP31 BCAS2 BCCIP BCDIN3D BCKDHA BCKDHB BCLAF1 BID BLMH BLVRA BLVRB BMS1 BOP1 BPNT1 BRD2 BRD3 BRD4 BRI3BP BRIX1 BSG BTF3 BUB3 BYSL BZW1 C12orf57 C1QBP C1orf52 C2orf80 C8orf33 CA2 CACNG6 CACTIN CACYBP CAD CALM3 CALR CALU CAMK2B CAMK2D CAMK2G CAND1 CAND2 CANX CAP1 CAPRIN1 CAPZA1 CAPZA2 CAPZB CARM1 CARS1 CASC3 CBR1 CBR3 CBS CBX1 CBX3 CBX5 CCAR1 CCAR2 CCDC124 CCDC22 CCDC47 CCDC51 CCDC86 CCNK CCNT1 CCT2 CCT3 CCT4 CCT5 CCT6A CCT7 CCT8 CD276 CD2BP2 CD9 CDC37 CDC42EP4 CDC5L CDCA5 CDCA8 CDH2 CDIPT CDK1 CDK11B CDK2 CDK5 CDK5RAP3 CDV3 CEBPA CELF1 CELF2 CENPV CFL1 CFL2 CGGBP1 CHAF1B CHCHD3 CHCHD5 CHD4 CHDH CHMP4B CHMP5 CHRAC1 CHTOP CIRBP CIRSR CISD2 CKAP4 CKAP5 CKB CKMT1B CLASP1 CLGN CLIC1 CLIC4 CLINT1 CLPP CLTA CLTC CMAS CMBL CMC1 CMC4 CMPK1 CNBP CNDP2 CNPY2 COA3 COA6 COA7 COBLL1 COMMD3-BMI1 COMT COPA COPB1 COPB2 COPE COPG1 COPS2 COPS3 COPS4 COPS6 COPS7A COPS7B COPZ1 COQ3 COQ9 CORO1C CORO7-PAM16 COX17 COX5A COX5B COX6B1 COX6C COXFA4 CPNE1 CPNE3 CPOX CPSF1 CPSF2 CPSF6 CPSF7 CPT2 CPVL CRABP2 CREB5 CS CSE1L CSK CSNK2A1 CSNK2A2 CSNK2B CSTF2 CTBP1 CTCF CTH CTNNA1 CTNNBL1 CTNND1 CTPS1 CTSD CUTA CWF19L1 CXXC1 CYB5A CYB5R3 CYC1 CYCS DAP3 DARS1 DARS2 DAZAP1 DBN1 DBNL DCAF7 DCTN1 DCTN2 DCTPP1 DDB1 DDI2 DDN DDOST DDRGK1 DDT DDX1 DDX17 DDX18 DDX20 DDX21 DDX24 DDX27 DDX39A DDX3X DDX41 DDX46 DDX47 DDX5 DDX54 DDX56 DDX6 DECR1 DEK DES DFFA DHCR7 DHFR DHTKD1 DHX15 DHX16 DHX30 DHX8 DHX9 DIABLO DIS3 DKC1 DLAT DLD DLK1 DLST DMAC2L DNAJB11 DNAJC11 DNAJC19 DNAJC25 DNAJC5 DNAJC7 DNAJC8 DNAJC9 DNASE2B DNM1L DNM2 DNPEP DNTTIP2 DPF2 DPM3 DPY30 DPYSL2 DPYSL5 DRAP1 DRC10 DRG1 DRG2 DSG2 DSTN DTD1 DTYMK DUSP3 DUSP5 DUT DYNC1H1 DYNC1I2 DYNC1LI1 DYNLL1 DYNLRB1 DYNLRB2 DYNLT1 EBNA1BP2 ECH1 ECHS1 ECI1 ECI2 ECPAS EDC4 EEA1 EED EEF1A1 EEF1A2 EEF1B2 EEF1D EEF1E1 EEF1G EEF2 EFHD2 EFTUD2 EI24 EIF1 EIF1AX EIF1AY EIF2A EIF2AK2 EIF2B1 EIF2B2 EIF2D EIF2S1 EIF2S2 EIF2S3 EIF3A EIF3B EIF3C EIF3D EIF3E EIF3F EIF3G EIF3H EIF3I EIF3J EIF3K EIF3M EIF4A1 EIF4A2 EIF4A3 EIF4B EIF4E EIF4E2 EIF4G1 EIF4G2 EIF4H EIF5 EIF5A EIF5B EIF6 ELAC2 ELAVL1 ELOB ELOC ELP1 EMC2 EMD EMG1 ENAH ENO1 ENO2 EPB41L2 EPB41L3 EPPK1 EPRS1 ERH ERLEC1 ERLIN1 ERLIN2 ERO1A ERP29 ERP44 ESD ESF1 ETF1 ETFA ETFB ETFDH EWSR1 EXOC4 EXOSC1 EXOSC3 EXOSC5 EXOSC6 EXOSC8 EYA3 EZR F11R FADD FAF1 FAF2 FAH FAHD2A FAHD2B FAM114A2 FAM169A FAM47A FAM50A FARSA FARSB FASN FAU FBL FECH FEN1 FERMT2 FH FHL1 FIP1L1 FIS1 FKBP1A FKBP2 FKBP3 FKBP4 FKBP8 FLG FLNA FLNB FLOT2 FLT3 FLYWCH2 FMC1-LUC7L2 FMR1 FNBP4 FSCN1 FTO FTSJ3 FUBP1 FUBP3 FUS FXR2 FYTTD1 G3BP1 G3BP2 G6PD GABARAPL2 GANAB GAP43 GAPDH GAR1 GART GATAD2A GATAD2B GCN1 GCSH GDI1 GDI2 GEMIN2 GEMIN5 GET3 GFM1 GFM2 GFPT1 GFPT2 GGCT GGH GGPS1 GIGYF2 GINS4 GK GLA GLG1 GLO1 GLOD4 GLRX3 GLT8D1 GLUD1 GLYR1 GMPPA GMPR2 GMPS GNAI2 GNB1 GNB2 GNB4 GNL3 GNPDA1 GNPNAT1 GNS GOLGA2 GOLIM4 GOT1 GOT2 GPD1L GPI GPRIN1 GPSM1 GPX1 GPX4 GRHPR GRN GRPEL1 GSK3A GSN GSPT1 GSR GSS GSTM2 GSTM3 GSTO1 GSTP1 GSTZ1 GTF2I GTPBP1 GTPBP4 GUK1 GYS1 H1-0 H1-10 H1-2 H1-4 H1-6 H2AC21 H2AC25 H2AJ H2AX H2AZ2 H2BC11 H3-3B H3-7 H3C12 H3C13 H4C16 HACD3 HACL2 HADH HADHA HADHB HAGH HARS1 HAT1 HAX1 HBS1L HCFC1 HDAC1 HDAC2 HDDC2 HDGF HDGFL2 HDHD5 HDLBP HEATR1 HEXA HEXB HGS HIBADH HINT1 HINT2 HIRIP3 HK1 HMGA1 HMGA2 HMGB1 HMGB2 HMGB3 HMGN2 HMGXB4 HMOX1 HNRNPA0 HNRNPA1 HNRNPA2B1 HNRNPA3 HNRNPAB HNRNPC HNRNPD HNRNPDL HNRNPF HNRNPH1 HNRNPH2 HNRNPH3 HNRNPK HNRNPL HNRNPLL HNRNPM HNRNPR HNRNPU HNRNPUL1 HOOK1 HP1BP3 HPRT1 HSD17B10 HSD17B12 HSD17B4 HSDL2 HSP90AA1 HSP90AB1 HSP90B1 HSPA1A HSPA1B HSPA4 HSPA4L HSPA5 HSPA6 HSPA8 HSPA9 HSPD1 HSPE1 HSPE1-MOB4 HSPH1 HTATSF1 HTRA2 HUWE1 HYOU1 IAH1 IARS1 IARS2 IBTK ICAM5 IDE IDH1 IDH2 IDH3A IDH3B IDH3G IGF2BP1 IGF2BP2 IGF2BP3 IGSF9B IK IL37 ILF3 ILKAP IMMT IMP3 IMPA1 IMPDH2 INA INTS13 IPO4 IPO5 IPO7 IQGAP1 IRGQ IRS4 ISOC1 ISOC2 ISYNA1 ITGB1 JPT1 JUN JUP KARS1 KCNB1 KCTD12 KEAP1 KHDRBS1 KHSRP KIAA1614 KIF11 KIF22 KIF23 KIF2A KIF5B KLC4 KMT2A KNOP1 KPNA1 KPNA2 KPNA4 KPNA5 KPNA6 KPNB1 KRI1 KRT18 KRT8 KRT84 KTN1 LACTB2 LAMA5 LAMTOR1 LAMTOR3 LAP3 LARP1 LARP4 LARP4B LARP7 LARS1 LAS1L LBR LDHA LDHAL6A LDHAL6B LDHB LEO1 LEPROT LETM1 LIG3 LIN28B LIN7C LLPH LMAN1 LMNA LMNB1 LMNB2 LOC102724023 LOC102724159 LONP1 LRBA LRPPRC LRRC1 LRRC38 LRRC47 LRRC59 LRRFIP1 LRWD1 LSM1 LSM2 LSM3 LSM4 LSM6 LSM7 LSM8 LTA4H LUC7L2 LUC7L3 LYAR LYPLA1 LZTFL1 MACROH2A1 MACROH2A2 MAFF MAGED2 MAGOH MAGT1 MAK MANF MAP2K2 MAP4 MAP4K3 MAP7D1 MAPK3 MAPRE1 MARCKS MARCKSL1 MARS2 MAST3 MAT2B MATR3 MAZ MBD3 MCAT MCCC1 MCM2 MCM3 MCM4 MCM5 MCM6 MCM7 MCTS1 MDC1 MDH1 MDH2 ME2 MECP2 MED1 MED15 MEN1 METAP1 METAP2 METTL1 METTL25B MFAP1 MGME1 MICOS13 MIF MIX23 MKI67 MMUT MOB1B MOGS MOV10 MPDU1 MPG MPI MPRIP MPST MRE11 MRGBP MRI1 MROH6 MRPL10 MRPL11 MRPL12 MRPL13 MRPL14 MRPL15 MRPL16 MRPL17 MRPL18 MRPL21 MRPL22 MRPL24 MRPL28 MRPL33 MRPL38 MRPL39 MRPL4 MRPL40 MRPL43 MRPL44 MRPL46 MRPL53 MRPL9 MRPS11 MRPS12 MRPS18C MRPS21 MRPS22 MRPS25 MRPS27 MRPS30 MRPS35 MRPS5 MRPS7 MRPS9 MRTO4 MSH2 MSH6 MSI1 MSN MT-ATP6 MT-ATP8 MT-CO2 MT-ND1 MTA1 MTA2 MTAP MTCH2 MTDH MTERF4 MTF2 MTHFD1 MTHFD1L MTHFD2 MTNR1B MTX1 MTX2 MYBBP1A MYCBP MYDGF MYEF2 MYG1 MYH10 MYH9 MYL12A MYL6 MYL6B MYLK3 NAA10 NAA25 NAA50 NACA NADK2 NAE1 NAMPT NANS NAP1L1 NAP1L4 NAPA NAPB NARS1 NASP NAT10 NAXE NCAPD2 NCAPH NCBP2 NCBP3 NCSTN NDEL1 NDRG1 NDUFA10 NDUFA12 NDUFA13 NDUFA2 NDUFA5 NDUFA6 NDUFA7 NDUFA8 NDUFA9 NDUFAB1 NDUFAF3 NDUFAF4 NDUFB10 NDUFS1 NDUFS2 NDUFS3 NDUFS5 NDUFS6 NDUFS8 NDUFV1 NDUFV2 NEDD8 NEFM NEK10 NELFB NENF NFU1 NHLRC2 NHP2 NIF3L1 NIFK NIP7 NIPSNAP1 NKRF NLN NME1 NME1-NME2 NME4 NMT1 NMT2 NNT NOB1 NOC2L NOC3L NOC4L NOL10 NOL11 NOL6 NOLC1 NOMO2 NONO NOP10 NOP2 NOP56 NOP58 NOP9 NPEPPS NPLOC4 NPM1 NPM3 NRAS NRBP1 NRF1 NSDHL NSF NSFL1C NSUN2 NSUN5 NTMT1 NUAK2 NUCB2 NUCKS1 NUCLEOLIN NUDC NUDT19 NUDT2 NUDT21 NUDT5 NUMA1 NUP133 NUP155 NUP160 NUP205 NUP210 NUP35 NUP37 NUP50 NUP93 NUP98 NUTF2 NVL NXF1 OARD1 OAT OGDH OGFR OLA1 OPA1 OSBP2 OSGEP OSTC OTUB1 OTUD6B OXCT1 OXSR1 P3H1 P4HB PA2G4 PABPC1 PABPC4 PABPN1 PACSIN2 PAFAH1B1 PAFAH1B3 PAICS PAIP1 PAK1IP1 PANK4 PAPSS1 PARK7 PARP1 PARP2 PARS2 PAXBP1 PBDC1 PBRM1 PCBP1 PCBP2 PCK1 PCK2 PCMT1 PCNA PCNP PDAP1 PDCD10 PDCD11 PDCD2L PDCD4 PDCD5 PDCD6 PDCD6IP PDE12 PDE4C PDHA1 PDHA2 PDHB PDHX PDIA3 PDIA4 PDIA5 PDIA6 PDLIM1 PDPR PDS5A PDS5B PDXK PDXP PEBP1 PEF1 PELO PELP1 PEPD PES1 PFAS PFDN2 PFDN4 PFDN6 PFN1 PFN2 PGAM5 PGD PGK1 PGLS PGM1 PGRMC1 PGRMC2 PHB1 PHB2 PHF14 PHF3 PHF5A PHF6 PHGDH PHIP PIN1 PIN4 PITHD1 PITPNB PITRM1 PIWIL2 PKM PLB1 PLCB3 PLEC PLIN3 PLRG1 PLS3 PMM2 PMPCA PMPCB PMVK PNISR PNKP PNN PNP PNPT1 PODXL POFUT1 POLD1 POLDIP3 POLE3 POLR1A POLR1C POLR1E POLR2G POLR3H POP1 POR POU5F1 PPA1 PPA2 PPAT PPCDC PPFIA1 PPHLN1 PPIA PPIB PPIF PPIG PPIH PPIL1 PPIL3 PPIL4 PPM1B PPM1G PPME1 PPP1CA PPP1CB PPP1CC PPP1R7 PPP1R8 PPP2CB PPP2R1A PPP4R4 PPP5C PPP6C PQBP1 PRDX1 PRDX2 PRDX3 PRDX4 PRDX5 PRDX6 PREB PREP PRIM1 PRKAR2A PRKCSH PRKDC PRKRA PRMT1 PRMT5 PRORP PRP4K PRPF19 PRPF3 PRPF31 PRPF38A PRPF39 PRPF4 PRPF40A PRPF6 PRPF8 PRPS1 PRPS1L1 PRPS2 PRSS1 PSAP PSAT1 PSIP1 PSMA1 PSMA2 PSMA3 PSMA4 PSMA5 PSMA6 PSMA7 PSMA8 PSMB1 PSMB2 PSMB3 PSMB4 PSMB5 PSMB6 PSMB7 PSMC1 PSMC2 PSMC3 PSMC4 PSMC5 PSMC6 PSMD1 PSMD11 PSMD12 PSMD13 PSMD14 PSMD2 PSMD3 PSMD4 PSMD6 PSMD7 PSMD8 PSMD9 PSME2 PSME3 PSME3IP1 PSPC1 PSPH PTBP1 PTBP3 PTCD2 PTCD3 PTGES3 PTMA PTPA PTPN11 PTRH2 PUF60 PUM1 PURA PURB PUS1 PUS7 PVR PYCR1 PYGB PYGL PYM1 QDPR QKI QNG1 RAB10 RAB11A RAB13 RAB15 RAB1A RAB1B RAB2A RAB35 RAB3GAP1 RAB3GAP2 RAB4A RAB5A RAB5C RAB7A RABL6 RAC2 RACK1 RAD21 RAD23B RAD50 RAE1 RALA RALY RALYL RAN RANBP1 RANBP2 RANBP3 RANBP6 RANGAP1 RARS1 RAVER1 RBBP4 RBBP6 RBBP7 RBM10 RBM12B RBM14 RBM15 RBM17 RBM25 RBM26 RBM28 RBM3 RBM39 RBM4 RBM8A RBMX RBMXL1 RBPJ RCC1 RCC2 RCN1 RDH11 RDX RECQL RER1 REXO4 RFC1 RFC2 RFC3 RGPD2 RGS8 RHBDD2 RHOA RIF1 RIOX2 RIPOR1 RMDN1 RNASEH1 RNASEH2A RNASEH2B RNASET2 RNF2 RNH1 RNMT RNPEP RNPS1 RO60 RPA1 RPA2 RPA3 RPF2 RPIA RPL10 RPL10A RPL11 RPL12 RPL13 RPL13A RPL14 RPL15 RPL17-C18orf32 RPL18 RPL18A RPL19 RPL21 RPL22 RPL23 RPL23A RPL24 RPL26 RPL27 RPL27A RPL28 RPL29 RPL3 RPL30 RPL31 RPL32 RPL34 RPL35 RPL35A RPL36 RPL36A RPL37A RPL38 RPL39 RPL4 RPL5 RPL6 RPL7 RPL7A RPL7L1 RPL8 RPLP0 RPLP1 RPLP2 RPN1 RPN2 RPRD1A RPRD1B RPS10 RPS11 RPS12 RPS13 RPS14 RPS15 RPS15A RPS16 RPS17 RPS18 RPS19 RPS2 RPS20 RPS21 RPS23 RPS24 RPS25 RPS26 RPS27 RPS27A RPS27L RPS28 RPS29 RPS3 RPS3A RPS4X RPS5 RPS6 RPS7 RPS8 RPS9 RPSA RRAGC RRBP1 RRP1 RRP12 RRP1B RRP8 RRP9 RRS1 RSF1 RSL1D1 RSRC2 RTCB RTN3 RTN4 RTRAF RUVBL1 RUVBL2 S100A10 S100A11 S100P SAAL1 SACM1L SACS SAE1 SAFB SAMM50 SAP18 SARNP SART1 SART3 SBDS SCAF4 SCAF8 SCCPDH SCFD1 SCML2 SCO1 SCP2 SCPEP1 SCRIB SCRN1 SDHA SDHB SDHC SDR39U1 SEC13 SEC16A SEC23A SEC24C SEC31A SEC61A2 SEC61B SEC63 SEH1L SEPHS1 SEPHS2 SEPTIN8 SERBP1 SERPINB6 SERPINH1 SET SF1 SF3A1 SF3A2 SF3A3 SF3B1 SF3B2 SF3B3 SF3B5 SF3B6 SFPQ SFXN1 SFXN3 SGTA SH3BGRL SH3GL1 SH3GLB1 SHMT1 SHMT2 SIRT3 SKP1 SLBP SLC12A2 SLC12A6 SLC16A1 SLC1A5 SLC25A1 SLC25A10 SLC25A11 SLC25A13 SLC25A24 SLC25A3 SLC25A4 SLC25A5 SLC29A1 SLC3A2 SLC4A1AP SLC6A8 SLC6A9 SLC7A1 SLC7A5 SLIRP SLK SMARCA5 SMARCB1 SMARCC1 SMARCC2 SMARCE1 SMC1A SMC2 SMC3 SMC4 SMN2 SMS SMU1 SND1 SNF8 SNRNP200 SNRNP40 SNRNP70 SNRPA SNRPA1 SNRPB2 SNRPC SNRPD1 SNRPD2 SNRPD3 SNRPE SNRPF SNRPG SNRPN SNU13 SNW1 SNX2 SNX3 SNX4 SNX5 SNX6 SOD1 SON SORD SPAG9 SPART SPOUT1 SPR SPTAN1 SPTBN1 SPTLC1 SRC SRI SRM SRP14 SRP68 SRP72 SRP9 SRPRA SRPRB SRRM1 SRRM2 SRRT SRSF1 SRSF10 SRSF11 SRSF2 SRSF3 SRSF4 SRSF5 SRSF6 SRSF7 SRSF9 SSB SSBP1 SSR1 SSR4 SSRP1 ST13 STIP1 STK25 STK26 STMN1 STOML2 STON2 STRAP STRBP STRN STRN4 STUB1 STX12 STX18 STX4 STXBP1 STXBP2 STXBP3 SUB1 SUCLA2 SUCLG1 SUCLG2 SUGP2 SUGT1 SUMF2 SUMO1 SUMO3 SUPT16H SUPT4H1 SUPT5H SUPV3L1 SURF4 SYAP1 SYMPK SYNCRIP SYNJ2BP-COX16 TAF15 TAF4 TAF7 TAGLN2 TALDO1 TARDBP TARS1 TARS2 TBCA TBCB TBL2 TBL3 TBP TCEA1 TCEAL4 TCERG1 TCF25 TCOF1 TCP1 TES TEX10 TFAM TFCP2 TFG TFIP11 TFRC THOP1 THRAP3 THYN1 TIA1 TIGAR TIMCC TIMM10 TIMM13 TIMM44 TIMM50 TIMM8A TIMM9 TIMMDC1 TKFC TKT TLN1 TM9SF4 TMCO1 TMED10 TMED4 TMED7-TICAM2 TMED9 TMEM109 TMEM126A TMEM205 TMEM33 TMEM43 TMF1 TMPO TMSB10 TMX1 TMX3 TNKS TNNI2 TNPO2 TOB2 TOE1 TOMM22 TOMM40 TOMM5 TOMM7 TOMM70 TOP1 TOP2A TOP2B TOR1AIP1 TP53 TP53RK TPD52 TPD52L2 TPI1 TPM3 TPM4 TPR TPT1 TRA2A TRA2B TRAP1 TRIAP1 TRIM28 TRIM4 TRIP13 TRIP6 TRIR TRMT10C TRMT112 TRMT1L TRMT6 TRNT1 TSEN34 TSLIG3A TSNAX TST TTC4 TTN TUBA1B TUBA3E TUBA4B TUBA8 TUBB TUBB2A TUBB4A TUBB4B TUBB6 TUBB8 TUBG1 TUFM TWF2 TXLNA TXN TXNDC17 TXNDC5 TXNL1 TXNRD1 TXNRD2 U2AF1 U2AF2 U2SURP UAP1 UBA1 UBA2 UBA3 UBAP2L UBC UBE2I UBE2K UBE2M UBE2N UBE2O UBE2S UBE2T UBE2V1 UBLCP1 UBP1 UBQLN1 UBQLN4 UBTF UBXN7 UCHL1 UCHL5 UFD1 UFL1 UFM1 UGDH UHRF1 UMPS UNC119B UNG UPF1 UPF3B UQCRB UQCRC1 UQCRC2 UQCRFS1 UQCRH UQCRQ USO1 USP11 USP14 USP36 USP39 USP5 USP7 USP9X UTP15 UTP18 UTP4 VAMP3 VAMP4 VARS1 VAT1 VBP1 VCL VCP VDAC1 VDAC2 VDAC3 VIM VKORC1 VKORC1L1 VN1R5 VPS29 VPS35 VPS4B VRK1 VTA1 WARS1 WBP11 WDFY3 WDR1 WDR12 WDR18 WDR3 WDR33 WDR36 WDR43 WDR5 WDR74 WDR75 WDR77 WDR82 WIZ WTAP XPNPEP3 XPO1 XPO7 XRCC1 XRCC5 XRCC6 XRN2 YARS1 YBX1 YBX3 YLPM1 YTHDF2 YWHAB YWHAE YWHAG YWHAH YWHAQ YWHAZ ZC3H13 ZC3H14 ZC3H15 ZC3H18 ZC3H4 ZC3HAV1 ZC3HAV1L ZEB1 ZFYVE19 ZNF280C ZNF326 ZNF346 ZNF451 ZNF512 ZNF579 ZNF622 ZNF787 ZNF830 ZNF90 ZRANB2 ZW10
Column: oncotarget-10-5632-s011.xlsx-mExo-Tat-R2-Unnamed_8

Genes (1913): A1BG AAAS AARS1 AARS2 AASS ABCB10 ABCB7 ABCC1 ABCD3 ABCE1 ABCF1 ABCF2 ABHD10 ABRAXAS2 ACAA1 ACAA2 ACAD9 ACADM ACADS ACADSB ACADVL ACAP2 ACAT1 ACAT2 ACIN1 ACLY ACO1 ACO2 ACOT1 ACOT2 ACOT7 ACP2 ACSL3 ACSL4 ACTA1 ACTA2 ACTB ACTL6A ACTN1 ACTN2 ACTN3 ACTN4 ACTR1A ACTR2 ACTR3 ADAD2 ADAR ADGRL2 ADNP ADRM1 ADSL AFDN AFG3L2 AGK AGL AGO2 AGPAT1 AGPS AHCTF1 AHCY AHCYL2 AHSA1 AHSG AIFM1 AIMP1 AIP AK1 AK2 AK4 AK6 AKAP1 AKR1B1 AKR7A2 ALB ALCAM ALDH16A1 ALDH18A1 ALDH1B1 ALDH2 ALDH3A2 ALDH5A1 ALDH7A1 ALDH9A1 ALDOA ALG1 ALG8 ALKBH5 ALYREF AMOT ANKFY1 ANKHD1 ANP32A ANP32B ANP32E ANXA11 ANXA2 ANXA4 ANXA5 ANXA6 AP2A2 AP2B1 AP3D1 AP3M2 APEX1 API5 APMAP APOBEC3C APP APRT AQR ARF3 ARID4B ARL1 ARL6IP1 ARL6IP5 ARL8A ARMCX3 ARPC1B ARPC4-TTLL3 ARPC5 ASNS ASPH ATAD1 ATAD3A ATAD3B ATAD3C ATIC ATL2 ATL3 ATP11C ATP1A1 ATP1A3 ATP1B3 ATP2A1 ATP2A2 ATP2B1 ATP2B4 ATP4A ATP5F1A ATP5F1B ATP5F1C ATP5F1D ATP5F1E ATP5IF1 ATP5ME ATP5MF ATP5MG ATP5PB ATP5PD ATP5PO ATP6V0A1 ATP6V1A ATP6V1B2 ATP6V1H ATRX ATXN10 ATXN2 ATXN2L B4GALT6 BAG2 BAG6 BANF1 BASP1 BAZ1A BAZ1B BCAP31 BCAS2 BCCIP BCDIN3D BCKDHA BCL2L13 BCLAF1 BCS1L BICDL1 BID BIN2 BLMH BLVRA BMS1 BOD1L1 BOLA2 BPIFA3 BPNT1 BPNT2 BRD2 BRD3 BRI3BP BRIX1 BROX BRWD3 BSG BTAF1 BTF3 BUB3 BYSL BZW1 C17orf75 C1QBP C8orf33 CA2 CAB39 CACYBP CAD CALD1 CALM3 CALML3 CALR CALU CAMK2D CAMK2G CAND1 CAND2 CANX CAP1 CAPRIN1 CAPZA1 CAPZA2 CAPZB CARS1 CBR1 CBR3 CBS CBX1 CBX3 CBX5 CCAR2 CCDC124 CCDC47 CCDC51 CCDC81 CCDC86 CCNT1 CCT2 CCT3 CCT4 CCT5 CCT6A CCT7 CCT8 CD2BP2 CD81 CD9 CDC37 CDC42 CDC45 CDC50B CDC5L CDC73 CDCA5 CDH2 CDK1 CDK12 CDK2AP1 CDK4 CDKN2A CEBPZ CELF1 CENPV CEPT1 CETN2 CFAP99 CFL1 CFL2 CHAF1B CHCHD2 CHCHD3 CHD1 CHD4 CHID1 CHTOP CIRBP CISD1 CISD2 CIZ1 CKAP2 CKAP4 CKAP5 CKB CKMT1B CLASP2 CLCC1 CLIC1 CLNS1A CLPP CLPTM1 CLPX CLTC CMAS CMPK1 CMSS1 CNBP CNOT10 CNP CNPY2 COA3 COA7 COASY COMT COPA COPB1 COPB2 COPE COPG1 COPG2 COPS2 COPS3 COPS4 COPS7A COPS7B CORO1C COTL1 COX15 COX4I1 COX5A COX5B COX6B1 COX7A2 COX7C COXFA4 CPNE1 CPNE3 CPSF2 CPSF6 CPSF7 CPT2 CPVL CRNKL1 CS CSE1L CSNK2A1 CSNK2A2 CSNK2B CSTF3 CTCF CTH CTNNA1 CTNNB1 CTNND1 CTPS1 CTSD CUL2 CUL3 CUL4A CUL4B CUTA CYB5B CYB5R1 CYB5R3 CYC1 CYCS CYFIP1 CYFIP2 CYP51A1 DAP3 DARS1 DARS2 DAZAP1 DBN1 DCAF13 DCAKD DCLRE1B DCTN2 DCTPP1 DDB1 DDOST DDRGK1 DDT DDX1 DDX17 DDX18 DDX20 DDX21 DDX24 DDX27 DDX39A DDX3X DDX42 DDX46 DDX47 DDX5 DDX50 DDX52 DDX54 DDX56 DECR1 DEK DENR DERL1 DES DGKE DHCR7 DHFR DHRS7 DHTKD1 DHX15 DHX16 DHX29 DHX30 DHX36 DHX37 DHX40 DHX8 DHX9 DICER1 DIS3 DKC1 DLAT DLD DLST DMXL1 DNAH9 DNAJA1 DNAJA2 DNAJA3 DNAJB6 DNAJC10 DNAJC11 DNAJC25 DNAJC5 DNAJC7 DNAJC8 DNAJC9 DNM1L DNM2 DNMT1 DNTTIP2 DOLPP1 DPM1 DPM3 DPY30 DR1 DRAP1 DRG1 DRG2 DSG2 DTD1 DUT DYNC1H1 DYNC1I2 DYNC1LI1 DYNLT1 E2F7 EBNA1BP2 ECH1 ECHS1 ECI1 ECI2 ECPAS ECSIT EDC3 EDC4 EEF1A1 EEF1D EEF1G EEF2 EFCAB13 EFTUD2 EHMT2 EIF1AX EIF1AY EIF2AK2 EIF2B3 EIF2D EIF2S1 EIF2S2 EIF2S3 EIF3A EIF3B EIF3C EIF3D EIF3E EIF3F EIF3H EIF3I EIF3K EIF3L EIF3M EIF4A1 EIF4A2 EIF4A3 EIF4B EIF4E EIF4E2 EIF4G1 EIF4G2 EIF4G3 EIF4H EIF5 EIF5A EIF5B EIF6 ELAC2 ELAVL1 ELP3 EMC1 EMC2 EMC3 EMD EMG1 ENAH ENO1 ENO2 ENO3 ENSA ENY2 EPB41L2 EPHX1 EPM2A EPPK1 EPRS1 ERH ERLIN1 ERLIN2 ERP29 ERP44 ESD ESF1 ESYT1 ESYT2 ETF1 ETFA ETFB ETFDH ETV2 ETV6 EWSR1 EXD2 EXOC1 EXOC8 EXOG EXOSC6 EXOSC7 EXOSC8 EZR F8A3 FAF2 FAM162A FAM50A FANCI FAR1 FARSA FARSB FASN FASTKD2 FASTKD4 FAU FBL FBXO7 FECH FEN1 FERMT2 FH FIS1 FKBP10 FKBP1C FKBP3 FKBP4 FKBP8 FLAD1 FLNA FLOT2 FMC1-LUC7L2 FMR1 FNTA FSCN1 FTO FTSJ3 FUBP1 FUBP3 FUS FXR1 FXR2 FYTTD1 G3BP1 G3BP2 GADD45GIP1 GALNT2 GANAB GAPDH GAR1 GART GATAD2B GBA1 GCN1 GCSH GDI2 GEMIN4 GEMIN5 GFPT1 GFPT2 GGH GHITM GID8 GIGYF2 GINS1 GLB1 GLE1 GLG1 GLMN GLO1 GLT8D1 GLUD1 GLYR1 GMEB2 GMPPA GMPS GNA14 GNAI2 GNAI3 GNAS GNB1 GNG12 GNL2 GNL3 GNPNAT1 GNS GOLGA2 GOLIM4 GOLT1B GOT1 GOT2 GPD2 GPI GPRIN1 GPX1 GRHPR GRN GRPEL1 GRSF1 GSPT1 GSR GSTK1 GSTM2 GSTM3 GSTP1 GTF2F2 GTF2I GTF3C1 GTF3C4 GTPBP1 GTPBP4 H1-0 H1-10 H1-2 H1-4 H1-6 H2AC25 H2AJ H2AX H2AZ2 H2BC11 H3-3B H3-4 H3-7 H3C12 H3C13 H4C16 HACD3 HACL1 HACL2 HADH HADHA HADHB HARS1 HAX1 HBS1L HCCS HCFC1 HDAC1 HDAC2 HDGF HDGFL2 HDHD5 HDLBP HEATR1 HEATR3 HELLS HEXB HGH1 HINT1 HINT2 HIRIP3 HK1 HLA-C HM13 HMGA1 HMGA2 HMGB1 HMGB2 HMGB3 HMGN2 HMGN3 HMGN5 HMGXB4 HMOX1 HMOX2 HNRNPA0 HNRNPA1 HNRNPA2B1 HNRNPA3 HNRNPAB HNRNPC HNRNPD HNRNPDL HNRNPF HNRNPH1 HNRNPH2 HNRNPH3 HNRNPK HNRNPL HNRNPM HNRNPR HNRNPU HNRNPUL1 HP1BP3 HPRT1 HSD17B10 HSD17B11 HSD17B12 HSD17B4 HSDL1 HSDL2 HSP90AA1 HSP90AB1 HSP90B1 HSPA1A HSPA1B HSPA4 HSPA5 HSPA6 HSPA8 HSPA9 HSPD1 HSPE1 HSPE1-MOB4 HSPH1 HTT HUWE1 HYOU1 IARS1 IARS2 IBTK IDE IDH1 IDH2 IDH3A IDH3B IFRD1 IGF2BP1 IGF2BP2 IGF2BP3 IK ILF3 ILKAP IMMT IMP3 IMPDH2 INTS3 IPO11 IPO4 IPO5 IPO7 IPO8 IPO9 IQGAP1 IQGAP2 IRS4 ISOC1 ISOC2 JPT1 JUP KARS1 KCMF1 KEAP1 KHDRBS1 KHSRP KIF11 KIF22 KIF4A KIF5B KLC1 KMT2A KPNA1 KPNA2 KPNA4 KPNA5 KPNA6 KPNB1 KRI1 KRR1 KRT1 KRT8 KTN1 L2HGDH LAMB3 LAMC1 LAMP1 LAMTOR1 LAMTOR3 LAP3 LARP1 LARP4 LARP7 LARS1 LARS2 LAS1L LBR LDHA LDHAL6A LDHAL6B LDHB LEMD3 LENG8 LETM1 LIG1 LIG3 LIMK2 LIN7A LIN7C LMAN1 LMNA LMNB1 LMNB2 LNPEP LOC102724159 LONP1 LPCAT1 LPGAT1 LRPPRC LRRC1 LRRC47 LRRC59 LRRC8D LSM3 LSM4 LSM8 LTA4H LUC7L2 LUC7L3 LYAR LYPLA1 LZTFL1 M6PR MACROH2A1 MACROH2A2 MAGED2 MAGOH MAGT1 MAK16 MAN2C1 MAP2K2 MAP4 MAPRE1 MARCKS MARCKSL1 MARS2 MATR3 MAX MAZ MB21D2 MBD3 MCCC2 MCM2 MCM3 MCM4 MCM5 MCM6 MCM7 MCTS1 MDC1 MDH1 MDH2 MDN1 ME2 MECP2 METAP2 METTL1 MFAP1 MGST3 MIA3 MICOS13 MICU1 MIF MIX23 MKI67 MOGS MOV10 MPC1 MPC2 MPP2 MPV17 MRI1 MRM3 MRPL1 MRPL10 MRPL11 MRPL12 MRPL14 MRPL15 MRPL16 MRPL17 MRPL18 MRPL19 MRPL21 MRPL22 MRPL24 MRPL28 MRPL33 MRPL34 MRPL37 MRPL39 MRPL4 MRPL40 MRPL43 MRPL44 MRPL46 MRPL48 MRPL49 MRPL50 MRPL58 MRPL9 MRPS14 MRPS2 MRPS21 MRPS24 MRPS25 MRPS26 MRPS27 MRPS30 MRPS31 MRPS33 MRPS34 MRPS35 MRPS5 MRPS7 MRPS9 MRS2 MRTO4 MSH2 MSH6 MSN MT-ATP6 MT-CO2 MTA1 MTA2 MTAP MTCH1 MTCH2 MTDH MTFP1 MTHFD1 MTHFD1L MTHFD2 MTPN MTREX MTX1 MVK MYBBP1A MYCBP MYDGF MYH10 MYH9 MYL12A MYL6 MYO1B MYO1D MYO6 NAA10 NAA15 NAA25 NAA40 NAA50 NACA NADK2 NAGLU NAMPT NANP NAP1L1 NAP1L4 NASP NAT10 NCAPD2 NCAPD3 NCAPG NCAPH NCBP1 NCBP3 NCLN NCR3LG1 NCSTN NDC1 NDUFA10 NDUFA11 NDUFA13 NDUFA2 NDUFA5 NDUFA7 NDUFA8 NDUFA9 NDUFAF2 NDUFAF3 NDUFAF4 NDUFB10 NDUFB8 NDUFB9 NDUFS1 NDUFS2 NDUFS3 NDUFS5 NDUFS6 NDUFS7 NDUFS8 NDUFV1 NDUFV2 NEDD8 NEFM NFXL1 NHP2 NIFK NIN NIP7 NIPBL NIPSNAP1 NIPSNAP2 NKRF NME1-NME2 NMT1 NMT2 NNT NOC2L NOC3L NOC4L NOL10 NOL11 NOL6 NOL7 NOLC1 NOMO2 NONO NOP10 NOP14 NOP2 NOP56 NOP58 NPC2 NPEPPS NPM1 NPM3 NSDHL NSF NSFL1C NSMCE4A NSUN2 NSUN5 NT5C NT5DC2 NTPCR NUCB2 NUCKS1 NUCLEOLIN NUDC NUDCD2 NUDT1 NUDT16L1 NUDT21 NUMA1 NUP107 NUP133 NUP155 NUP160 NUP188 NUP205 NUP210 NUP214 NUP35 NUP50 NUP85 NUP93 NUTF2 NVL NXF1 OAT OBSCN OCIAD1 OGDH OGFOD1 OGFR OLA1 OPA1 ORC2 ORC3 ORC5 OSBP2 OSTC OSTF1 OXCT1 P3H1 P4HA2 P4HB PA2G4 PABPC1 PABPC4 PABPN1 PAFAH1B2 PAICS PAK1IP1 PAK4 PAPSS1 PARG PARK7 PARP1 PARP16 PBRM1 PCBP1 PCBP2 PCBP3 PCID2 PCK2 PCMT1 PCNA PCNP PCYOX1 PDCD11 PDCD4 PDCD5 PDCD6 PDCD6IP PDHA1 PDHB PDHX PDIA3 PDIA4 PDIA6 PDLIM1 PDS5A PDS5B PDXP PEBP1 PEF1 PELP1 PES1 PEX14 PFAS PFDN2 PFDN6 PFKL PFN1 PGAM5 PGD PGK1 PGM1 PGRMC2 PHB1 PHB2 PHF14 PHF3 PHF5A PHF6 PHGDH PHIP PI4KA PIGO PIGS PIGU PIN1 PIN4 PINX1 PITPNB PITRM1 PKM PLAA PLCB3 PLEC PLIN3 PLOD1 PLRG1 PLS3 PMPCA PMPCB PNN PNP PNPT1 POGLUT3 POLB POLD1 POLDIP3 POLR1A POLR1B POLR1C POLR1E POLR2A POLR2B POLR2H POMK POP1 POR PPA1 PPAN-P2RY11 PPHLN1 PPIA PPIB PPIE PPIF PPIG PPM1G PPP1CA PPP1CB PPP1CC PPP1R7 PPP2R1A PPP2R1B PPP4R2 PPWD1 PRCP PRDX1 PRDX2 PRDX3 PRDX4 PRDX5 PRDX6 PREB PRKAG1 PRKAR2A PRKCSH PRKDC PRMT1 PRMT5 PRORP PRP4K PRPF19 PRPF3 PRPF38A PRPF38B PRPF40A PRPF6 PRPF8 PRPS1 PRR12 PRRT4 PRSS1 PRUNE1 PSAP PSAT1 PSEN1 PSIP1 PSMA1 PSMA2 PSMA3 PSMA4 PSMA5 PSMA6 PSMA8 PSMB1 PSMB2 PSMB3 PSMB5 PSMB6 PSMC1 PSMC2 PSMC3 PSMC4 PSMC5 PSMC6 PSMD1 PSMD11 PSMD13 PSMD14 PSMD2 PSMD3 PSMD4 PSMD6 PSMD7 PSMD8 PSME2 PSME3 PSPC1 PTBP1 PTBP2 PTCD1 PTCD2 PTCD3 PTGES2 PTGES3 PTMA PTPMT1 PUF60 PUM3 PURA PUS1 PYCR1 PYCR2 PYGL PYM1 QPCTL QSOX2 RAB10 RAB11A RAB13 RAB14 RAB15 RAB1A RAB1B RAB21 RAB2A RAB35 RAB4A RAB5A RAB5B RAB5C RAB6B RAB7A RAB8B RAC1 RAC2 RACK1 RAD21 RAD23B RAE1 RALA RALY RALYL RAN RANBP1 RANBP2 RANBP6 RANGAP1 RAP1B RAP1GDS1 RAP2C RARS1 RARS2 RAVER1 RBBP4 RBBP7 RBM12B RBM14 RBM15 RBM17 RBM25 RBM26 RBM27 RBM3 RBM33 RBM34 RBM39 RBM4 RBMX RCC1 RCC2 RCL1 RCN1 RCN2 RDH11 RDH13 RDH14 REEP6 REN RETREG3 RETSAT RFC1 RFC3 RFC5 RHEB RHOA RHOT2 RIF1 RNASET2 RNF123 RNF2 RNF31 RNH1 RNMT RNPEP RNPS1 RO60 RPA1 RPA2 RPA3 RPF2 RPL10 RPL10A RPL11 RPL12 RPL13 RPL13A RPL14 RPL15 RPL17-C18orf32 RPL18 RPL18A RPL21 RPL22 RPL23 RPL23A RPL24 RPL26 RPL27 RPL27A RPL28 RPL29 RPL3 RPL30 RPL31 RPL32 RPL34 RPL35 RPL35A RPL36 RPL36A RPL37A RPL38 RPL39 RPL4 RPL5 RPL6 RPL7 RPL7A RPL7L1 RPL8 RPLP0 RPLP1 RPLP2 RPN1 RPN2 RPP30 RPRD1A RPRD1B RPS10 RPS11 RPS12 RPS13 RPS14 RPS15 RPS15A RPS16 RPS17 RPS18 RPS19 RPS2 RPS20 RPS21 RPS23 RPS24 RPS25 RPS26 RPS27A RPS28 RPS29 RPS3 RPS3A RPS4X RPS5 RPS6 RPS7 RPS8 RPS9 RPSA RRAS2 RRP1 RRP12 RRP1B RRP9 RRS1 RSF1 RSL1D1 RSU1 RTCA RTCB RTN3 RTN4 RTRAF RUVBL1 RUVBL2 S100A11 S100A13 SACM1L SAE1 SAFB SAMM50 SAP18 SAR1A SAR1B SARNP SART1 SART3 SBDS SCAF11 SCAF8 SCAMP3 SCARB2 SCCPDH SCFD1 SCML2 SCO1 SCO2 SCP2 SDCBP SDHA SDHB SDHC SDR39U1 SEC11A SEC22B SEC23B SEC24B SEC24C SEC31A SEC61A1 SEC61A2 SEC61B SEC63 SELENOH SELENOK SEPTIN7 SERBP1 SERPINH1 SET SF1 SF3A1 SF3A2 SF3A3 SF3B1 SF3B2 SF3B3 SF3B4 SF3B5 SF3B6 SFPQ SFXN1 SFXN3 SGPP1 SGTA SHMT1 SHMT2 SIPA1L1 SIX4 SKIC8 SLC16A1 SLC1A5 SLC25A1 SLC25A10 SLC25A11 SLC25A12 SLC25A13 SLC25A15 SLC25A17 SLC25A24 SLC25A3 SLC25A4 SLC25A40 SLC25A5 SLC25A6 SLC29A1 SLC38A1 SLC38A2 SLC3A2 SLC4A1AP SLC4A2 SLC4A7 SLC7A1 SLC7A5 SLIRP SMARCA4 SMARCA5 SMARCB1 SMARCC1 SMC1A SMC2 SMC3 SMC4 SMC6 SMCHD1 SMN2 SMPD4 SMU1 SNAP23 SND1 SNRNP200 SNRNP40 SNRNP70 SNRPA SNRPA1 SNRPB2 SNRPC SNRPD1 SNRPD2 SNRPD3 SNRPE SNRPF SNRPN SNU13 SNW1 SOAT1 SOD1 SON SPCS1 SPCS2 SPINDOC SPOUT1 SPTAN1 SPTBN1 SPTLC1 SPTLC2 SRI SRM SRP14 SRP54 SRP68 SRP72 SRP9 SRPK1 SRPRA SRPRB SRRM1 SRRM2 SRRT SRSF1 SRSF10 SRSF11 SRSF2 SRSF3 SRSF4 SRSF5 SRSF6 SRSF7 SRSF9 SSB SSR1 SSR3 SSRP1 ST13 STAG1 STAG2 STAU1 STIP1 STK10 STMN1 STMN2 STOML2 STON2 STRAP STRBP STT3A STT3B STUB1 STX18 STXBP3 SUB1 SUCLA2 SUCLG1 SUCLG2 SUMF2 SUMO1 SUMO3 SUN2 SUPT16H SUPV3L1 SURF1 SURF4 SURF6 SYMPK SYNCRIP SYNGR1 SYNJ2BP-COX16 TAF15 TAF2 TAGLN2 TALDO1 TARDBP TARS1 TARS2 TBC1D8 TBCA TBCB TBL2 TBL3 TCEA1 TCERG1 TCOF1 TCP1 TDRD3 TDRKH TECR TELO2 TERF2IP TEX10 TFAM TFCP2 TFG TFIP11 TFRC TGOLN2 THEM6 THOC2 THRAP3 TIA1 TIAL1 TIGAR TIMCC TIMM13 TIMM23 TIMM44 TIMM50 TIMM8B TIMM9 TKT TLN1 TMCO1 TMED10 TMED4 TMED5 TMED9 TMEM109 TMEM126A TMEM209 TMEM214 TMEM259 TMEM33 TMEM41A TMEM41B TMPO TMSB10 TMUB1 TMX1 TNPO2 TNPO3 TOMM22 TOMM34 TOMM40 TOMM7 TOMM70 TOP1 TOP2A TOP2B TOR1AIP1 TOR1AIP2 TP53 TPBG TPD52 TPD52L2 TPI1 TPM3 TPR TPT1 TRA2A TRA2B TRAM1 TRAP1 TRIM25 TRIM28 TRIM4 TRIP13 TRIP6 TRIR TRMT10C TRMT112 TRMT1L TRMT6 TSFM TSLIG3A TSLIG3B TSN TSNAX TSPAN6 TSPO TTI1 TTI2 TUBA1B TUBA3E TUBA4B TUBA8 TUBB TUBB4A TUBB4B TUBB6 TUBB8 TUBG1 TUBGCP2 TUFM TXN TXNDC17 TXNDC5 TXNL1 U2AF1 U2AF2 U2SURP UAP1 UBA1 UBA2 UBAP2L UBC UBE2D2 UBE2I UBE2N UBE2O UBE2Q1 UBQLN2 UBQLN4 UBTF UBXN4 UBXN6 UCHL1 UCHL3 UFL1 UGGT1 UHRF1 UMPS UNC45A UPF1 UQCR11 UQCRB UQCRC1 UQCRC2 UQCRFS1 UQCRH UQCRQ URB1 URB2 UROD USO1 USP39 USP5 USP7 USP9X UTP11 UTP14C UTP15 UTP18 UTP20 UTP3 UTP4 VAMP2 VAMP7 VAPA VAPB VARS1 VARS2 VAT1 VBP1 VCL VCP VDAC1 VDAC2 VDAC3 VIM VIRMA VKORC1L1 VN1R5 VPS29 VPS35L VRK1 WARS1 WARS2 WBP11 WDR12 WDR18 WDR3 WDR36 WDR43 WDR75 WDR82 WFS1 WTAP XAB2 XPC XPNPEP1 XPNPEP3 XPO1 XPO5 XPO7 XPOT XRCC5 XRCC6 XRN2 YAF2 YARS1 YBX1 YBX3 YLPM1 YME1L1 YTHDC2 YWHAB YWHAE YWHAG YWHAH YWHAQ YWHAZ YY2 ZBTB14 ZC3H11A ZC3H13 ZC3H14 ZC3H15 ZC3H4 ZC3HAV1 ZFPL1 ZFR ZMPSTE24 ZNF148 ZNF24 ZNF326 ZNF346 ZNF428 ZNF442 ZNF451 ZNF512 ZNF687 ZNF787 ZNF865 ZNF90 ZRANB2 ZW10 ZYX
Column: oncotarget-10-5632-s004.xlsx-293T_cells-R3-Unnamed_8

Paper: PMC6771461 (part 1 of 6)
